Gene lists read by software from the paper's tables and supplementary files (Rummagene). Names were converted to human gene symbols, whatever the organism studied; row order is not kept.

Genes (100): CD207, RSPO3, KRT6A, E2F7, A1CF, BTBD16, UNC5D, LYPD3, WIF1, AKAP12, PLCD3, LRRC66, HOXA13, CDH17, GDPD2, LAMA3, S100A7, CRHR2, ANLN, MAFK, DHRS2, IRX4, CCKBR, MUCL1, TFF1, SH2D5, FIBCD1, CNMD, TNS4, SACK1A, PLEK2, ANXA10, NTSR1, SLC14A1, CHIA, CCL17, SERPINA9, CDX2, F2, UPK1B, SLC6A4, HSD17B13, LDLRAD3, RHOV, CYP17A1, CR2, SLC16A11, FGB, CREG2, DSG3, PDIA2, GABRA2, SLC30A3, KCNF1, KLB, NTS, ERO1A, KYNU, CALB1, STEAP1B, LINGO2, SHC1, CXCL5, GSTA3, PENK, CCT6A, TRPA1, MYBPH, ANGPTL4, IGFBP1, FUT4, DNASE1L3, RPE65, RNASE10, ADM, BMAL2, RHCG, CALB2, PEBP4, TM4SF4, BNC1, C1QL2, TDRD1, FSIP2, GNPNAT1, CRISP3, BIRC3, ORM1, RAET1G, PITX3, FCAMR, SCGB3A1, FCER2, ANXA13, SALL1, FBN2, ACSM5, CIDEC, AP1S3, AQP6
Column: Table_4.XLSX-Sheet1-Table_S4_Differently_expressed_genes_in_groups_with_short_or_long_survival
Caption: Next, the top 100 DEGs were involved in the modeling process (**Supplementary Table 4**)  Differently expressed genes in groups with short or long survival  Click here for additional data file

Genes (100): KRAS, AHNAK2, NAV3, FAM47A, RIMS2, LRP1B, NPAP1, MYH1, FAT3, ZNF208, NRXN1, ANKRD30A, HMCN1, CACNA1E, CSMD2, MYH8, RYR2, RYR1, AFF2, RP1, ZNF831, DMD, ANK2, FBN2, COL6A3, SPTA1, ASPM, FLG, HERC2, KEAP1, PCDH15, TAF1L, FAM135B, TTN, EGFR, FAT4, ERICH3, MYH2, APOB, ADGRG4, ASXL3, USH2A, PEG3, LAMA1, PAPPA2, CSMD3, RELN, OBSCN, MRC1, TG, TSHZ3, TLR4, PRDM9, PCDH10, FAM47C, MUC17, CNTNAP2, SORCS1, DNAH5, PXDNL, MUC16, CSMD1, ZNF804A, TP53, LRP2, SI, ZP4, AHNAK, COL11A1, PCLO, BLTP1, THSD7A, DNAH9, PKHD1L1, MXRA5, ADAMTS12, STK11, ABCA13, LAMA2, ADGRL3, ASTN1, TNR, ZNF536, VCAN, CDH10, SLC8A1, FLG2, PTPRD, PKHD1, PLEC, RYR3, LRRC7, RP1L1, TNN, SYNE1, PKD1L1, XIRP2, ZFHX4, PCDH11X, NLRP3
Column: Table_3.XLSX-Sheet1-Table_S3_Gene_mutation_frequency_in_training_set
Caption: selected 100 genes with the highest mutation frequency in the training set for modeling (**Supplementary Table 3**)  Gene mutation frequency in training set  Click here for additional data file

Paper: PMC8542778
